Paper: PMC11560792
Source: Rummagene, which extracts columns of genes from supplementary tables. Genes are given as human symbols even where the study used another organism, and not in the table's order.

Column: DataSheet2.xlsx-SNP_annotation-Unnamed_8; DataSheet2.xlsx-SNP_annotation-Unnamed_9
Genes (240): ABCC5, ADAM12, ADAMTS17, ADAMTSL1, ADORA1, AKAP13, AKNAD1, AKR1C4, ALCAM, ALDH1A2, ANK3, ANKFN1, ANKRD33B, ANKS1B, ARHGAP21, ARHGAP22, ARNT2, ASB5, ASTN2, ATL2, ATP6V1C1, ATP8A2, ATXN7L1, BCKDHB, BCL11A, BCO1, BIN1, BNC2, BUD13, C14orf132, CACNA1A, CACNB2, CASP9, CCDC146, CD36, CDH4, CDIN1, CDK14, CDKN1B, CECR2, CELF4, CELSR2, CES5A, CFAP100, CFAP97, CHAT, CLIC6, CMPK2, CNGA3, CNTN5, COBL, COL27A1, COL4A3, CPNE4, CPS1, CRBN, CREBBP, CROCC2, CSMD1, CTNNA2, CTNND2, CTTNBP2, CYTH1, DAB1, DDX60L, DENND4C, DLG2, DLGAP1, DNAH7, DNAH9, EBF2, EFNA5, EMCN, ENTREP2, EPB41L3, EPSTI1, ERGIC1, ETFA, FAM149A, FAN1, FARP2, FER, FGF12, FNDC7, FREM2, FRMD4A, FRRS1L, FUT2, GALNT18, GBF1, GCKR, GLIS3, GMDS, GPC5, GREB1, GRID2, GRIK2, GRM5, HEG1, HHAT, HMCN2, HSF2BP, IGFBP7, IL21R, INSL3, IQSEC1, ITK, ITPR1, IVD, KCNC2, KCNQ3, KEL, KHDRBS2, KIF6, KLF12, KSR2, LAMB4, LAMC1, LDLRAD3, LIPA, LPO, LRP1B, LSM5, LTBP2, LYPD6, MAML3, MAST4, MBOAT7, MDGA2, MEPE, METTL16, MGAT5, MIMS2, MORN1, MROH2A, MYO16, MYT1L, NAV2, NCALD, NCK2, NDUFA10, NEK10, NELL1, NFIL3, NLRP2, NRXN1, NTF3, NTN4, NUMBL, OGDH, OPA3, OR2AE1, PACRG, PALLD, PALM2AKAP2, PARD3B, PDE10A, PDGFD, PDHX, PDXDC1, PDZD7, PEMT, PGM2L1, PHACTR2, PHACTR3, PHGDH, PIAS2, PICALM, PID1, PKD2L1, PKIB, PKP1, PLA2G4C, PLPPR1, PNN, PNPLA1, PODNL1, PPAT, PRKAG2, PSD3, PTPN9, PTPRD, PTPRS, RAB3IL1, RBM47, RIN3, ROBO2, RSPO1, RUNX1, RUNX2, SASH1, SBSPON, SDK1, SEMA3A, SEPTIN9, SH3GL2, SIDT1, SIL1, SLC12A8, SLC22A3, SLC30A10, SLC39A11, SLC6A20, SLC9C1, SLC9C2, SLCO1A2, SLCO1B1, SMOC2, SOAT1, SORBS1, SOS2, SPC25, SPON1, SRRM4, SUMF1, SYT16, TBC1D14, TBC1D22A, TENM2, TESMIN, TEX36, THSD4, TIAM2, TMEM120B, TMEM178B, TMEM258, TMEM260, TRAPPC9, TRIM29, TSPAN9, TUB, UBE2QL1, UGT3A1, VAX2, WDR19, WHRN, ZFYVE19, ZNF438, ZNF616, ZNF804B
